Paper: PMC4100214
Source: Rummagene, which extracts columns of genes from supplementary tables. Genes are given as human symbols even where the study used another organism, and not in the table's order.

Column: NIHMS600153-supplement-1.pdf-0-Target_gene
Genes (13): ATP6V0A1, ATP6V0A2, ATP6V0C, ATP6V0E1, ATP6V1A, ATP6V1B2, ATP6V1C1, ATP6V1E1, ATP6V1F, ATP6V1G1, ATP6V1H, HPRT1, LAMP1
